Paper: PMC7214155
Gene lists read by software from the paper's tables and supplementary files (Rummagene). Names were converted to human gene symbols, whatever the organism studied; row order is not kept.

Column: JCMM-24-5438.nxml--Gene_symbol
Caption: biological processes in HCC, the prognostic value of circRNAs also attracts wide attention. Table **3**  Recent studies on circRNAs as prognostic biomarkers of HCC95% CISMARCA5‐CDR1SPINK1ZKSCAN10.22FAM53BZFAND3ARFGEF2
Genes (5): ARFGEF2, FAM53B, SMARCA5, ZFAND3, ZKSCAN1
